Source: Rummagene, which extracts columns of genes from supplementary tables. Genes are given as human symbols even where the study used another organism, and not in the table's order.

Genes (25): AURKA, ZNF704, SMARCD3, HP1BP3, CENPC, AURKB, PHF19, FOXM1, UBE2T, MASTL, CIT, ZNF331, BUB1, ZNF726, TOP2A, MXD3, CDK1, CDYL, EYA1, TTK, HMGN2, HJURP, RAD54L, CBX3, E2F7
Column: cells-13-01634.nxml-Table_1-Gene

Genes (43): DNMT1, ZNF732, ZNF93, BARD1, ZNF682, ZNF395, ZNF43, PRDM5, ZNF367, CHAF1B, CDC6, ASXL1, MYBL2, HDAC7, CHAF1A, VRK1, BRCA2, ANP32E, CHEK1, EYA4, ZNF492, UHRF1, DEK, ZRANB3, EXOSC9, ZNF724, PBX3, BRCA1, ZNF90, PRKDC, SUZ12, ZNF730, NASP, PSIP1, ZNF83, NAP1L4, PCNA, E2F3, HELLS, ZNF519, RAD54B, ATAD2, EZH2
Column: cells-13-01634.nxml-Table_2-Gene

Genes (25): HIF3A, ZNF536, TRERF1, PAX7, GLI3, SMARCA2, CREB5, SMYD3, PHIP, TLK1, NFIA, SETBP1, ZFHX4, FOXP2, ASXL3, EBF3, SCMH1, ZFHX3, CAMTA1, HMGA2, PBX1, TCF7L1, HES4, SFMBT2, NFIB
Column: cells-13-01634.nxml-Table_3-Gene

Genes (30): ERBB4, ATF7, HDAC9, CASZ1, PRDM2, MEF2C, HIVEP2, MYOG, KLF5, DDB1, ZEB1, TEAD4, SMYD1, MTERF2, MYOD1, HMBOX1, APOBEC2, UBE2H, PKM, ESRRG, TP63, AHR, NR3C2, FOXO1, CUX1, HCFC2, NCOA1, GADD45G, SOX6, L3MBTL4
Column: cells-13-01634.nxml-Table_4-Gene

Paper: PMC11476078
